Gene lists read by software from the paper's tables and supplementary files (Rummagene). Names were converted to human gene symbols, whatever the organism studied; row order is not kept.

Genes (10): ADIPOQ, C1QL2, CHGA, CKB, DMP1, EGFR, GDF15, SHBG, SOST, TTR
Column: Table_1.XLSX-S6_Bone_Proteins-protein

Genes (592): ABCA2, ACAN, ACP5, ACRV1, ACTA2, ACTN2, ACVRL1, ADA2, ADAM12, ADAM15, ADAM8, ADAM9, ADAMTS1, ADAMTS16, ADAMTS4, ADAMTSL2, ADAMTSL4, ADGRB3, ADGRE2, ADGRE5, ADGRG1, ADIPOQ, ADM, AFP, AGR2, AGRN, ALCAM, AMBP, ANG, ANGPT2, ANGPTL1, ANGPTL4, ANGPTL7, ANXA10, AOC3, APOA2, APOE, APOM, AREG, ASGR1, ATRAID, B2M, B4GALT1, BAMBI, BCAM, BCAN, BCHE, BGLAP, BMPER, BRK1, BSG, BTN2A1, BTN3A2, C1QA, C1QL2, C7, C9, CA12, CA14, CA3, CA6, CA9, CALB1, CALCA, CAPG, CCDC80, CCL11, CCL14, CCL15, CCL16, CCL18, CCL19, CCL20, CCL21, CCL23, CCL25, CCL27, CCL3, CCN3, CCN4, CCN5, CD160, CD163, CD1C, CD248, CD27, CD274, CD276, CD28, CD300A, CD300C, CD300E, CD300LF, CD302, CD38, CD4, CD46, CD48, CD5, CD55, CD59, CD70, CD72, CD74, CD79B, CD80, CD83, CD8A, CD99, CDCP1, CDH1, CDH15, CDH2, CDH6, CDHR5, CDON, CEACAM5, CEACAM8, CEND1, CFD, CGA, CGREF1, CHCHD10, CHGA, CHGB, CHI3L1, CHIT1, CHM, CHMP6, CHRDL1, CILP, CKAP4, CKB, CLC, CLEC14A, CLEC1A, CLEC3B, CLEC4D, CLEC5A, CLEC6A, CLEC7A, CLMP, CLSTN2, CNDP1, CNTN1, COL18A1, COL4A1, COL6A3, COLEC12, CPXM2, CRIM1, CRIP2, CRTAC1, CRTAM, CRYBB2, CSF1, CSPG4, CSRP3, CST3, CSTB, CTHRC1, CTSH, CTSL, CTSO, CTSS, CTSV, CTSZ, CX3CL1, CXCL10, CXCL13, CXCL14, CXCL16, CXCL17, CXCL9, DCBLD2, DCC, DCN, DDR1, DKK3, DLL1, DMP1, DNER, DPP4, DPT, DRAXIN, DSC2, DSG4, DTNB, DTX3, EDA2R, EDIL3, EDN1, EFCAB14, EFEMP1, EFHD1, EFNA1, EFNA4, EGFL7, EGFR, ELN, ENO3, ENPP5, ENPP6, EPHA1, EPHA2, EPHB4, ERBB3, ERBB4, ESM1, F10, F3, FABP1, FABP3, FABP4, FAM3B, FAM3C, FAM3D, FAS, FASLG, FBLN2, FCAMR, FCAR, FCER2, FCN2, FCRL6, FGA, FGF23, FGF5, FGFR2, FGL1, FLRT2, FLT1, FLT3LG, FOLR1, FOLR2, FSHB, FSTL1, FSTL3, GALNT10, GALNT5, GALNT7, GAST, GCNT1, GDF15, GFAP, GFRA1, GFRA2, GGT5, GHR, GIP, GIPC2, GKN1, GM2A, GNPDA2, GP2, GPC5, GPNMB, GPR15LG, GPR37, GTPBP2, GUCA2A, HAVCR1, HAVCR2, HEPACAM2, HGF, HIP1R, HNMT, HPGDS, HRC, HSPB6, HSPG2, HYAL1, ICAM1, ICAM5, IDO1, IFI30, IFNGR1, IGDCC4, IGF1R, IGF2R, IGFBP2, IGFBP3, IGFBP4, IGFBP6, IGFBP7, IGFBPL1, IL10RB, IL12B, IL12RB1, IL15RA, IL17C, IL17D, IL17RB, IL18BP, IL19, IL1R1, IL1RN, IL22, IL2RA, IL4R, IL5RA, IL6, IL6ST, INHBB, ITGA11, ITGBL1, ITIH3, JAM2, KDR, KEL, KIF1C, KIR2DL3, KIT, KLK11, KLK4, KLK7, KLKB1, KLRB1, KLRD1, KLRF1, KRT19, LAG3, LAIR1, LAMB1, LAMP3, LAYN, LCN2, LECT2, LEFTY2, LGALS1, LGALS3, LGALS4, LGALS9, LIFR, LILRA5, LILRB2, LILRB4, LMNB2, LMOD1, LRG1, LRIG3, LRP1, LRP11, LRRC25, LRRN1, LRTM2, LTBP2, LTBR, LY6D, LY9, LY96, MAMDC2, MANSC1, MANSC4, MARCO, MAX, MB, MCAM, MDK, MEGF9, MERTK, MFAP4, MFAP5, MIA, MILR1, MLN, MMP12, MMP3, MMP7, MMP8, MMP9, MOG, MRC1, MSLN, MSMB, MSR1, MTHFSD, MYBPC1, MYL3, MYOC, MYOM3, NAGPA, NBL1, NCR1, NCR3LG1, NCS1, NECTIN2, NECTIN4, NEFL, NELL1, NFASC, NHLRC3, NOS1, NOS3, NOTCH3, NPC2, NPDC1, NPL, NPPB, NPTX2, NPTXR, NRP1, NRP2, NT5C1A, NTRK3, OCLN, ODAM, OGN, OLR1, OMG, OPTC, OSCAR, OSMR, PAEP, PALM, PALM2AKAP2, PCDH1, PCOLCE, PDCD1, PDCD1LG2, PDGFRA, PENK, PEPD, PGA4, PGF, PGLYRP1, PHOSPHO1, PI3, PIGR, PIK3IP1, PILRA, PILRB, PINLYP, PKD1, PLA2G10, PLA2G15, PLA2G2A, PLAT, PLAUR, PLB1, PLXNB2, PODXL2, POLR2F, POSTN, PPP1CC, PPY, PRELP, PRG2, PRL, PROK1, PRSS53, PRSS8, PRTN3, PSAP, PSG1, PTGDS, PTN, PTPRZ1, PVR, PYY, QPCT, RARRES1, RARRES2, RBFOX3, RBP5, RBP7, REG1A, REG1B, REG3A, REG4, RELT, REN, RET, RETN, RNASE1, RNASE10, RNASE4, RNASE6, RNASET2, RNF149, ROR1, RSPO1, RSPO3, RTN4R, S100A13, S100P, SCARA5, SCARB2, SCARF2, SCGB1A1, SCGB3A1, SCGB3A2, SCGN, SCLY, SCRG1, SDC4, SDHB, SDK2, SEMA3F, SEMA4C, SEMA7A, SEPTIN3, SEPTIN8, SERPINA11, SERPINA6, SFRP1, SHBG, SHISA5, SIGLEC1, SIGLEC10, SIGLEC5, SIGLEC7, SIRPB1, SLAMF1, SLAMF8, SMOC1, SMOC2, SMPD1, SNCG, SNED1, SORBS1, SORCS2, SOST, SPINK1, SPINK4, SPON1, SPON2, SPP1, SRPX, SSC4D, SUSD2, SUSD5, SV2A, SYT1, TAFA5, TCN2, TFF1, TFF2, TFF3, TFPI2, TGFA, TGFB1, TGFBR1, TGFBR2, TGOLN2, THBD, THBS4, THY1, TIMP1, TIMP2, TIMP4, TINAGL1, TNF, TNFRSF10A, TNFRSF10B, TNFRSF11A, TNFRSF11B, TNFRSF12A, TNFRSF13B, TNFRSF14, TNFRSF19, TNFRSF1A, TNFRSF1B, TNFRSF21, TNFRSF4, TNFRSF6B, TNFRSF8, TNFRSF9, TNFSF11, TNFSF13, TNFSF13B, TNXB, TREM2, TSPAN1, TTR, ULBP2, UMOD, UNC79, VCAM1, VCAN, VEGFB, VGF, VSIG2, VSIG4, VWC2, VWF, WFDC2, WFIKKN1, WNT9A, XCL1, XG, YAP1
Column: Table_1.XLSX-S9C_Primary600_Cox-protein

Genes (694): A1BG, ACAN, ACE2, ACP5, ACRV1, ACTA2, ACTN2, ACVRL1, ADA2, ADAM12, ADAM15, ADAM8, ADAM9, ADAMTS1, ADAMTS16, ADAMTS4, ADAMTSL2, ADAMTSL4, ADGRB3, ADGRE2, ADGRE5, ADGRG1, ADGRG2, ADIPOQ, ADM, AFP, AGR2, AGRN, AK2, ALCAM, AMBP, ANG, ANGPT2, ANGPTL1, ANGPTL2, ANGPTL4, ANGPTL7, ANXA10, ANXA5, AOC3, APOA2, APOE, APOM, AREG, ARHGEF1, ASGR1, ATP6AP2, ATRAID, B2M, B4GALT1, B4GAT1, BAG3, BAMBI, BCAM, BCAN, BCHE, BGLAP, BMPER, BPIFB1, BRK1, BSG, BTN2A1, BTN3A2, C1QA, C1QL2, C1QTNF1, C1orf56, C7, C9, CA12, CA14, CA3, CA6, CA9, CALB1, CALCA, CALCB, CAPG, CAPS, CASP1, CCDC80, CCL11, CCL14, CCL15, CCL16, CCL18, CCL19, CCL20, CCL21, CCL23, CCL24, CCL25, CCL27, CCL3, CCL7, CCN1, CCN3, CCN4, CCN5, CD109, CD14, CD160, CD163, CD1C, CD2, CD200, CD248, CD27, CD274, CD276, CD28, CD300A, CD300C, CD300E, CD300LF, CD302, CD38, CD4, CD46, CD48, CD5, CD55, CD59, CD7, CD70, CD72, CD74, CD79B, CD80, CD83, CD8A, CD93, CD99, CDCP1, CDH1, CDH15, CDH2, CDH6, CDHR2, CDHR5, CDON, CDSN, CEACAM5, CEACAM8, CES3, CFC1, CFD, CFP, CGA, CGREF1, CHCHD10, CHCHD6, CHGA, CHGB, CHI3L1, CHIT1, CHMP6, CHRDL1, CILP, CKAP4, CKB, CLC, CLEC14A, CLEC1A, CLEC4D, CLEC5A, CLEC6A, CLEC7A, CLMP, CLSTN2, CNDP1, CNTN1, COL18A1, COL4A1, COL6A3, COLEC12, COMP, COQ7, CPXM2, CRELD1, CRHBP, CRIM1, CRIP2, CRTAC1, CRTAM, CRYBB2, CSF1, CSF2RA, CSPG4, CST3, CSTB, CTBS, CTHRC1, CTSB, CTSD, CTSF, CTSH, CTSL, CTSO, CTSS, CTSV, CTSZ, CX3CL1, CXCL10, CXCL13, CXCL14, CXCL16, CXCL17, CXCL9, DCBLD2, DDAH1, DDR1, DKK3, DKK4, DLL1, DMP1, DNER, DPP4, DPT, DRAXIN, DSC2, DSG2, DTNB, DTX3, EDA2R, EDIL3, EDN1, EFCAB14, EFEMP1, EFHD1, EFNA1, EFNA4, EGFL7, EGFLAM, EGFR, ELN, ENO3, ENPP5, ENPP6, ENTPD6, EPHA1, EPHA2, EPHB4, EPHB6, EPS8L2, ERBB3, ERBB4, ERMAP, ESAM, ESM1, F3, FABP1, FABP3, FABP4, FAM20A, FAM3B, FAM3C, FAM3D, FAS, FASLG, FBLN2, FBP1, FCAMR, FCAR, FCER2, FCN2, FCRL6, FGA, FGF21, FGF5, FGFR2, FGL1, FLT3LG, FOLR1, FOLR2, FSHB, FSTL1, FSTL3, FUOM, GALNT10, GALNT5, GAST, GCHFR, GCNT1, GDF15, GDF2, GFAP, GFRA1, GFRA2, GFRAL, GGT5, GHR, GIP, GIPC2, GKN1, GM2A, GPC5, GPD1, GPR15LG, GPR37, GRHPR, GRN, GUCA2A, HAVCR1, HAVCR2, HGF, HIP1R, HNMT, HPGDS, HRC, HSPB6, HSPG2, HYAL1, ICAM1, ICAM4, ICAM5, IDO1, IFI30, IFNGR1, IGDCC4, IGF1R, IGF2R, IGFBP2, IGFBP3, IGFBP4, IGFBP6, IGFBP7, IGFBPL1, IGSF21, IL10RB, IL12B, IL12RB1, IL15RA, IL17C, IL17D, IL17RB, IL18BP, IL18RAP, IL19, IL1R1, IL1RN, IL22, IL2RA, IL32, IL33R, IL4R, IL5RA, IL6, IL6ST, INHBB, ITGA11, ITGA5, ITGAM, ITGB5, ITGBL1, ITIH3, JAM2, KIF1C, KIR2DL2, KIR2DL3, KIT, KLK11, KLK4, KLK7, KLKB1, KLRB1, KLRD1, KLRF1, KRT18, KRT19, LACRT, LAG3, LAIR1, LAMP3, LATS1, LAYN, LBP, LCN2, LDLR, LECT2, LEFTY2, LEP, LGALS1, LGALS3, LGALS4, LGALS9, LIFR, LILRA5, LILRB1, LILRB2, LILRB4, LIPF, LMNB1, LMNB2, LMOD1, LPCAT2, LRG1, LRIG1, LRIG3, LRP1, LRP11, LRRC25, LRRN1, LRTM2, LTA4H, LTBP2, LTBR, LY6D, LY9, LY96, LZTFL1, MAD1L1, MAMDC2, MAN1A2, MANSC1, MANSC4, MARCO, MATN2, MATN3, MB, MCAM, MDK, MEGF9, MERTK, MFAP4, MFAP5, MIA, MILR1, MINK1, MLN, MMP12, MMP7, MMP8, MMP9, MOG, MRC1, MSLN, MSMB, MSR1, MSTN, MYBPC1, MYL3, MYOC, MYOM2, MYOM3, MZB1, NADK, NAGPA, NBL1, NCR1, NCR3LG1, NCS1, NECTIN2, NECTIN4, NEFL, NFASC, NHLRC3, NINJ1, NMNAT1, NOS1, NOS3, NOTCH3, NPC2, NPDC1, NPL, NPPB, NPTX2, NPTXR, NRP1, NRP2, NT5C1A, NTRK3, NUMB, OCLN, OGN, OLR1, OMD, OPLAH, OPTC, OSCAR, OSM, OSMR, PAEP, PAFAH2, PALM, PALM2AKAP2, PAM, PAPPA, PBLD, PCDH1, PCDH9, PCOLCE, PCSK9, PDCD1, PDCD1LG2, PDGFRA, PDIA3, PENK, PGA4, PGF, PGLYRP1, PHOSPHO1, PI3, PIGR, PIK3IP1, PILRA, PILRB, PKD1, PLA2G10, PLA2G15, PLA2G2A, PLAT, PLAUR, PLB1, PLXNB2, POLR2F, PON3, PPP1R14D, PPY, PRAP1, PRELP, PRG2, PRG3, PRL, PROK1, PRSS2, PRSS8, PRTN3, PRUNE2, PSAP, PSG1, PTGDS, PTN, PTPRM, PTPRZ1, PVR, PXN, PYY, QPCT, RAB10, RARRES1, RARRES2, RBFOX3, RBP5, RBP7, REG1A, REG1B, REG3A, REG4, RELT, REN, RET, RETN, RNASE1, RNASE4, RNASE6, RNASET2, RNF149, ROBO2, ROR1, RSPO1, RSPO3, RTN4R, S100A11, S100A13, S100P, SCARA5, SCARB2, SCARF2, SCG2, SCGB1A1, SCGB3A1, SCGB3A2, SCGN, SCLY, SCRG1, SDC1, SDC4, SDHB, SDK2, SEL1L, SEMA3F, SEMA4C, SEMA7A, SEPTIN3, SEPTIN8, SERPINA11, SERPINF2, SFRP1, SFRP4, SFTPD, SHBG, SHISA5, SIGLEC1, SIGLEC10, SIGLEC5, SIGLEC6, SIGLEC7, SIGLEC8, SIGLEC9, SIRPB1, SLAMF1, SLAMF8, SLC39A14, SMAD2, SMAD5, SMOC1, SMPD1, SNCG, SNED1, SORBS1, SORCS2, SOST, SPINK1, SPINK4, SPINK6, SPON1, SPON2, SPP1, SRPX, SSC5D, ST6GAL1, STC1, SUSD2, SUSD5, SYT1, SYTL4, TAFA5, TCN2, TFF1, TFF2, TFF3, TFPI2, TGFA, TGFB1, TGFBR2, TGOLN2, THBD, THBS2, THBS4, THY1, TIMD4, TIMP1, TIMP2, TIMP4, TINAGL1, TMEM106A, TMPRSS11D, TNF, TNFRSF10A, TNFRSF10B, TNFRSF11A, TNFRSF11B, TNFRSF12A, TNFRSF13B, TNFRSF14, TNFRSF17, TNFRSF19, TNFRSF1A, TNFRSF1B, TNFRSF21, TNFRSF4, TNFRSF6B, TNFRSF8, TNFRSF9, TNFSF11, TNFSF13, TNFSF13B, TNXB, TREM2, TSPAN1, TTR, TXNDC15, UFD1, ULBP2, USP28, VASP, VCAM1, VCAN, VEGFB, VGF, VMO1, VSIG2, VSIG4, VWA1, VWC2, VWF, WFDC12, WFDC2, WFIKKN1, WNT9A, XCL1, XG, YAP1
Column: Table_1.XLSX-S9D_Extended706_Cox-protein

Paper: PMC13597354
